Paper: PMC12994606
Gene lists read by software from the paper's tables and supplementary files (Rummagene). Names were converted to human gene symbols, whatever the organism studied; row order is not kept.

Column: mmc3.xlsx-2E-Inflammatory_I
Genes (49): ACER3 ADGRE2 ANK2 BACH1 BCL6 BIN1 CD14 CPEB4 DENND3 ERC2 FCGBP FCGR1A FCGR3A GOLGA4 GRAMD1A HAMP HRH2 HSP90B1 HSPA5 IKZF2 IL1RAP IL4R JAK3 KLHL2 LAP3 LIMK2 NCK2 NIBAN1 PIM1 PPA1 PRKCA PTPN1 PTPN2 PTPRE PYGL RNF149 RUNX1 SCFD2 SH3RF3 SLC11A1 SLC2A5 SPATA6 SPP1 TBC1D14 TBC1D8 TGFBR1 TMEM163 VSIG4 XBP1
